Gene lists read by software from the paper's tables and supplementary files (Rummagene). Names were converted to human gene symbols, whatever the organism studied; row order is not kept.

Genes (10): FGB, S100A12, H3C15, APOF, H2AC14, GCA, APOC2, FGG, PLEK, APOC3
Column: 12974_2022_Article_2654.nxml--D0
Caption: pentraxin-1 (NPTX1) on D2, and Secreted Frizzled Related Protein 2 (SFRP2) on D4 (Table **3**)  Proteins significantly correlated with GOSE outcome scoresGM2ACLSTN1FAT2GANABLUMNPTX1SFRP2

Genes (10): CHI3L2, CTSG, CAMP, S100A8, MPO, FCGR3B, MMP8, S100A12, S100A9, ELANE
Column: 12974_2022_Article_2654.nxml--D1; 12974_2022_Article_2654.nxml--D2
Caption: pentraxin-1 (NPTX1) on D2, and Secreted Frizzled Related Protein 2 (SFRP2) on D4 (Table **3**)  Proteins significantly correlated with GOSE outcome scoresGM2ACLSTN1FAT2GANABLUMNPTX1SFRP2

Genes (10): STOM, MPO, CTSG, MMP8, H2BC21, H3C15, S100P, S100A12, CAMP, ELANE
Column: 12974_2022_Article_2654.nxml--D4
Caption: pentraxin-1 (NPTX1) on D2, and Secreted Frizzled Related Protein 2 (SFRP2) on D4 (Table **3**)  Proteins significantly correlated with GOSE outcome scoresGM2ACLSTN1FAT2GANABLUMNPTX1SFRP2

Genes (10): MMP8, S100A9, S100P, CAMP, PSMB4, CTSG, STOM, S100A12, ELANE, MPO
Column: 12974_2022_Article_2654.nxml--D7
Caption: pentraxin-1 (NPTX1) on D2, and Secreted Frizzled Related Protein 2 (SFRP2) on D4 (Table **3**)  Proteins significantly correlated with GOSE outcome scoresGM2ACLSTN1FAT2GANABLUMNPTX1SFRP2

Genes (10): CTSG, PSMB4, MMP8, HCLS1, S100P, MPO, GLRX, S100A9, ELANE, S100A12
Column: 12974_2022_Article_2654.nxml--D10
Caption: pentraxin-1 (NPTX1) on D2, and Secreted Frizzled Related Protein 2 (SFRP2) on D4 (Table **3**)  Proteins significantly correlated with GOSE outcome scoresGM2ACLSTN1FAT2GANABLUMNPTX1SFRP2

Genes (7): FAT2, NPTX1, GANAB, CLSTN1, LUM, GM2A, SFRP2
Column: 12974_2022_Article_2654.nxml--Protein
Caption: pentraxin-1 (NPTX1) on D2, and Secreted Frizzled Related Protein 2 (SFRP2) on D4 (Table **3**)  Proteins significantly correlated with GOSE outcome scoresGM2ACLSTN1FAT2GANABLUMNPTX1SFRP2

Paper: PMC9730674
